Paper: PMC6588695
Gene lists read by software from the paper's tables and supplementary files (Rummagene). Names were converted to human gene symbols, whatever the organism studied; row order is not kept.

Column: 42003_2019_485_MOESM6_ESM.xls-Frontal_Cortex-Gene_Symbol; 42003_2019_485_MOESM6_ESM.xls-Temporal_Cortex-Gene_Symbol
Caption: intensity difference in ASD (KS-test, p < 0.05, Fig. 2e, Supplementary Data 5 and **6**)  Supplementary Data 6
Genes (84): RRM1 GLA LDHB GPX3 TGDS HPRT1 PDHB GSTT1 GSTK1 LDHA TYMP GPX4 RRM2B GPX1 GSTM1 GLB1 ATIC TYMS GSS ACO1 ME2 ENTPD6 DCXR ADSS1 GMPR2 HIBCH ENTPD4 IMPDH1 PDHA1 ACO2 GSTP1 GSTO1 GCLM MTAP GSTM3 GAA GPX7 TXNDC12 NT5C PGM1 DLAT AKR1B1 PGM2 PNP OGDH AGL NT5C3B CNDP2 CNDP1 SRM ADSS2 MDH2 GSTA4 B4GALT2 GSTM5 FH OGDHL NT5E OPLAH ITPA MGST3 BDH1 LAP3 ME3 ACY1 GSTM4 MDH1 NT5C3A GSTT2B HIBADH MGST1 IMPDH2 MGST2 NT5C2 GSTM2 GSTO2 HADH SMS PYCR2 ALDH4A1 GGCT CANT1 ENTPD3 ME1

Column: 42003_2019_485_MOESM6_ESM.xls-Cerebellum-Gene_Symbol
Caption: intensity difference in ASD (KS-test, p < 0.05, Fig. 2e, Supplementary Data 5 and **6**)  Supplementary Data 6
Genes (81): LDHA HIBCH GSTM5 ACO1 GSTM4 GPX7 NT5C FH LAP3 LDHB GCLM ACO2 MTAP GSTM2 TXNDC12 IMPDH1 GSTK1 ACY1 ADSS2 MDH1 NT5C3A ME3 AKR1B1 SMS GGCT ITPA PGM1 CNDP1 MDH2 GLA B4GALT2 ALDH4A1 HPRT1 ENTPD6 PDHA1 GSTA4 DLAT MGST2 DCXR TYMS SRM HIBADH PYCR2 RRM1 DAO BDH1 ME1 OGDH ME2 NT5C2 GAA MGST1 PNP GSS TGDS ENTPD3 OPLAH ATIC GMPR2 GSTM3 GPX3 RRM2B OGDHL GLB1 CNDP2 GSTT1 AGL HADH TYMP GPX4 GSTP1 GSTO1 IMPDH2 MGST3 GSTM1 CANT1 GPX1 PGM2 PDHB NT5C3B ADSS1
